Gene lists read by software from the paper's tables and supplementary files (Rummagene). Names were converted to human gene symbols, whatever the organism studied; row order is not kept.

Genes (6): RXRA CYP24A1 MED16 VDR RXRB CYP27A1
Column: v1.xml-Table_2-Gene

Paper: PMC3773544
